Paper: PMC13589150
Gene lists read by software from the paper's tables and supplementary files (Rummagene). Names were converted to human gene symbols, whatever the organism studied; row order is not kept.

Column: v1.xml-Table_2-Genes
Genes (17): ACTB, CEBPA, EGF, FABP4, KLF7, MEF2C, MSTN, MYF5, MYF6, MYOD1, MYOG, PAX3, PAX7, PDGFRA, PECAM1, VEGFA, ZNF423
